Gene lists read by software from the paper's tables and supplementary files (Rummagene). Names were converted to human gene symbols, whatever the organism studied; row order is not kept.

Genes (339): AAR2 ABHD10 ABHD17A ABI3 ABR ACTB ACTG1 ADA2 ADGRG1 AGPAT3 AIFM1 AIMP2 ALG8 ALKBH5 ALYREF ANXA1 ANXA2 ANXA5 APBB3 APEX2 APOBEC3C APOL3 APP AQP9 ARCN1 ARF3 ARFIP1 ARHGAP1 ARHGAP17 ARHGDIA ARLN ARPC5L ASPHD2 ATF5 ATG12 ATP1A1 ATP2B4 ATP5F1B ATP5MJ AXIN1 BABAM2 BHLHE40 BRD10 CALHM2 CALM1 CAMLG CAPNS1 CAPZA2 CASP4 CCDC86 CCDC92 CCDC97 CCT7 CD74 CDK19 CDKN1C CKAP5 CLN5 CLPTM1L CLSTN1 CNDP2 COMT COP1 COPB2 COPS7B CPD CPEB3 CRKL CS CSK CSTF2 CTBP1 CTCF CTNNB1 CTNNBL1 CUL4B CX3CR1 DCAF7 DCP1A DCP2 DCPS DCTD DDIT3 DDX19B DENR DHX33 DHX40 DNAJB1 DPH5 DPM1 DSC2 DYNC1H1 DYNC1LI2 DYNLRB1 ECH1 EIF3E EIF4A3 EIF4G1 EIF4H ELAC2 ELMO1 ELMO2 EMP3 ENO1 EP300 ERO1A ERP29 EVI2A EWSR1 EXOC6 EXOSC10 FAM107B FAM13B FAM222B FAR1 FAU FHIP2A FIP1L1 FNBP1 FRYL FYN GAR1 GATD3 GLRX GMFG GNAS GNPDA1 GORASP2 GPBAR1 GPI GPN2 GPR68 GSTP1 H2AX H2BC12 H3-3B HAPSTR1 HBP1 HELZ HK1 HMGCR HNRNPAB HNRNPD HNRNPM HNRNPUL1 HPS6 HSBP1 HSDL2 HSF1 HSP90AB1 HSPBAP1 IDH2 IGBP1 IK IL18BP IL2RB ILK ING4 IQGAP1 ITGB2 JAK1 KANSL3 KARS1 KEAP1 KIAA0930 KIF13B KLF13 LAMP1 LARP1 LLGL1 LMNB2 LRCH3 LRFN3 LRRFIP1 LY96 MAGED1 MAP3K1 MAPRE1 MARCHF7 MARCKSL1 MCM3 MED24 MGAT4A MICU1 MLLT6 MYOF NCOA5 NDUFB3 NELFB NELFCD NKAPD1 NKG7 NRROS NSMAF NUBP1 NUDC NUP62 NUP93 OSBPL8 PALS1 PAPOLA PFN1 PGAM1 PHF5A PIGS PITRM1 PJA2 PLAGL2 POGK PORCN PPM1B PPM1G PPP1CA PPP1CB PPP1R9B PPP2R5A PPP3CA PPP4R1 PPRC1 PRF1 PRPF19 PSMB10 PSMB2 PSMD1 PTEN PTPN1 PTPN6 PUM2 PYCR2 QRICH1 RALA RARS2 RASA3 RASSF5 RBM15 RBM42 RCC2 RELA RFTN1 RGL2 RHOQ RMC1 RNF4 RNH1 RNPS1 RPL11 RPL15 RPL21 RPL4 RPL41 RPL5 RPL7 RPRD1A RPS18 RPS29 RPS3A RPS6KA5 RRS1 RSL24D1 RTL8A RTL8C RTN1 RUNX3 S100A8 SASH3 SBK1 SCAF11 SCAF4 SDHA SEC23B SEC31A SEPTIN9 SF3B2 SF3B4 SH2B3 SH3BGRL3 SLC10A3 SMARCA4 SMARCAL1 SNRPB SORT1 SP2 SPTLC1 SQSTM1 SRC SRF SRP68 SRPK1 SRPRA SRSF4 ST6GAL1 SURF4 SURF6 SUZ12 TAF15 TAX1BP1 TBC1D15 TCF7L2 TERF2 TICAM1 TM9SF4 TMEM109 TMEM131 TMEM39B TMEM71 TNFSF10 TP53INP1 TPP1 TPST2 TRAF6 TRIM26 TRPV2 TSPAN14 TUBB TXNDC12 UBAC2 UBL3 UCP2 USP9X VDAC1 VMP1 VPS33A VPS52 WBP11 WBP2 WDR1 XPNPEP1 XRCC6 YARS1 YWHAB ZBTB4 ZDHHC7 ZMPSTE24 ZNF266 ZNF319 ZNF385A ZNF586 ZNF598 ZNF763
Column: ijc0136-0656-SD3.xlsx-common_251_txt-Unnamed_2
Caption: Supplementary Information

Genes (47): ADGRG1 AKR1C3 ASCL2 CCL3 CCL3L3 CD160 CD247 CD7 CD96 CHST12 CLIC3 CMKLR1 COLQ CX3CR1 FASLG FEZ1 FGFBP2 GK5 GNLY GZMB IGFBP7 IL2RB KIR2DL1 KIR3DL1 KIR3DL2 KLRC3 KLRD1 KLRF1 LAIR2 LDB2 MYOM2 NCAM1 NCR1 NMUR1 OSBPL5 PDGFD PDGFRB PDZD4 PLEKHF1 PRF1 PRSS23 PTGDR PTGDS SH2D1B TKTL1 TSPOAP1 ZBTB16
Column: ijc0136-0656-SD10.xlsx-Sheet1-Additional_file_10_Gene_symbols_and_names_included_in_the_natural_killer_cell_specific_set
Caption: Supplementary Information

Paper: PMC4278533
